Paper: PMC8065155
Gene lists read by software from the paper's tables and supplementary files (Rummagene). Names were converted to human gene symbols, whatever the organism studied; row order is not kept.

Column: 41598_2021_Article_88275.nxml--Gene_symbol
Caption: There were a total of **2**  Transcripts with altered gene expression in the RNAOA compared to CONFGFR2EREGWTH3DICXCL8LINC02458SNORD133FCER1AMS4A3RPL21ITGB8GPR82LOC105377267SNORA1SNORA104MS4A2HRH4ACAT2GAS5-AS1DOCK1CA8IRAK1BP1CPA3GTSF1ZNF257HLA-FHSPA6NCF1CHLA-CIL13RA1TNFRSF8FCGR3BTMEM176BMIR941-3TNFRSF25CCHCR1UTS2SYNGR1CYP27A1IL11RAMAVSMIR941-2
Genes (32): EREG GPR82 HRH4 ACAT2 HLA-C FCGR3B CA8 TNFRSF8 GTSF1 IL13RA1 TNFRSF25 ITGB8 CPA3 RPL21 RAB6D MS4A3 ZNF257 MAVS FGFR2 UTS2 IRAK1BP1 FCER1A SYNGR1 MS4A2 CYP27A1 HLA-F TMEM176B IL11RA CXCL8 HSPA6 DOCK1 CCHCR1
